Gene lists read by software from the paper's tables and supplementary files (Rummagene). Names were converted to human gene symbols, whatever the organism studied; row order is not kept.

Genes (9): CHRNA5, ANPEP, SLCO3A1, CYP1A1, NR2F2, CHRNB4, IGF1R, ADAMTS17, CHRNA3
Column: v1.xml-Table_3-Gene_symbol; v1.xml-Table_4-Gene

Paper: PMC2664514
